Paper: PMC5299448
Gene lists read by software from the paper's tables and supplementary files (Rummagene). Names were converted to human gene symbols, whatever the organism studied; row order is not kept.

Column: srep42436-s6.xls-Dataset6C-Gene
Caption: Supplementary Dataset 6
Genes (142): DSE, VAV3, PRPF39, PRRX1, CLEC5A, GGH, SPP1, BHLHE41, FERMT2, KCNE4, HOPX, SSPN, MDM4, INHBA, ANO9, POFUT1, DUSP18, NR1I2, DACT1, ENO2, SRGAP2C, SYK, TYMS, COLEC12, CYP1B1, ALYREF, ZNF573, TSPAN6, VMP1, GPR15LG, MSRB3, ZFPM2, PPP1R14C, PMEPA1, ITCH, ACSL5, NOL4L, PRKD1, ETV5, ZNF529, FAP, RUBCNL, HTR2B, PDLIM3, ISM1, IHH, SLC5A6, EIF5A, AMFR, PDGFRL, MAP1B, TREM1, CCN1, C5orf46, ADGRG6, ANGPTL1, ATP10B, PDGFC, DDC, NAA15, AVPR1A, ARL4C, RGS4, PRLR, FCGR2A, TXNDC9, CFH, STON1, VGLL3, PPP1R14D, PRDX5, SEC22B, HNRNPL, SPHK1, HOXC6, EPM2AIP1, TRIB2, TRNP1, SEMA5A, PLAGL2, CASP2, ASCL2, VCAN, ZIC2, PEG3, KHDRBS3, ULBP2, PSIP1, FRMD6, DUSP4, NAP1L3, ECM2, PRR15, FITM2, PIK3AP1, RPL22L1, KANSL1L, POSTN, FHDC1, TNFAIP6, TRIM7, UBE2QL1, LMCD1, PLXDC2, CXCL12, NNMT, CCDC80, RNF43, PLN, PTGIS, GAS1, DOK5, SLC2A3, CYBRD1, ZNF827, TOB1, C1orf174, UQCRC2, AXIN2, DPYD, TMEM45A, SET, CAB39L, QPRT, CBX5, AIFM3, PCDH7, SLC11A1, MEIS2, ITGAM, AMACR, F13A1, FSCN1, RBM6, NUTF2, EPB41L4B, HSD17B6, CCAR2, SYNC, SRSF6, CDHR1, HPSE

Column: srep42436-s6.xls-Dataset6D-Gene
Caption: Supplementary Dataset 6
Genes (124): PIK3CA, MED12, PBRM1, CARD11, ABL1, AR, TNFAIP3, BRCA1, CIC, DNMT1, SETBP1, PHF6, SPOP, BCOR, RET, AMER1, EZH2, U2AF1, MSH6, MEN1, ARID2, STAG2, APC, FGFR2, ATRX, H3C2, STK11, CSF1R, EP300, GATA3, SRSF2, PTCH1, ARID1A, KDM6A, CDKN2A, MET, JAK1, CASP8, CTNNB1, KIT, CREBBP, HRAS, TRAF7, MLH1, ACVR1B, GATA1, MAP3K1, SMO, IDH1, ERBB2, SF3B1, SMARCA4, GATA2, PDGFRA, ARID1B, KLF4, BCL2, MYD88, PTPN11, BAP1, B2M, CDH1, SMAD4, PRDM1, RUNX1, VHL, WT1, GNAQ, PTEN, JAK2, SMARCB1, PPP2R1A, NFE2L2, DAXX, ATM, JAK3, MSH2, FBXW7, IDH2, TSC1, CDC73, H3-3A, CBL, FOXL2, TET2, NCOR1, FGFR3, MPL, CRLF2, FUBP1, GNA11, NOTCH1, MAP2K1, EGFR, AXIN1, GNAS, KRAS, BRCA2, KMT2C, SMAD2, HNF1A, ALK, TSHR, PIK3R1, SOX9, SETD2, NF1, NOTCH2, SOCS1, CYLD, FLT3, NF2, KDM5C, ASXL1, PAX5, TP53, CEBPA, NRAS, DNMT3A, AKT1, RNF43, BRAF, NPM1, RB1
